Paper: PMC8429014
Source: Rummagene, which extracts columns of genes from supplementary tables. Genes are given as human symbols even where the study used another organism, and not in the table's order.

Column: ECAM2021-8479868.nxml--Gene
Genes (6): NLRP3, GAPDH, TLR4, IL18, HMOX1, IL1B
